Source: Rummagene, which extracts columns of genes from supplementary tables. Genes are given as human symbols even where the study used another organism, and not in the table's order.

Genes (5): CA9, HK2, PDK1, SLC2A1, VEGFA
Column: v1.xml-Table_3-Gene_symbol

Paper: PMC7670584
